Paper: PMC3358296
Source: Rummagene, which extracts columns of genes from supplementary tables. Genes are given as human symbols even where the study used another organism, and not in the table's order.

Column: pone.0037926.s004.docx-0-Gene
Caption: The primers for qRT-PCR (**Table S2**)  Primers for qRT-PCR.(DOCX)  Click here for additional data file
Genes (14): ABCA1, ABCA4, CD36, CYP11A1, CYP27A1, CYP46A1, HMGCR, LDLR, RPE65, SCAP, SCARB1, SCARB2, SREBF1, SREBF2

Column: pone.0037926.s005.docx-0-Antigen
Caption: real-time PCR did not give an amplification signal with the primers for β-actin (ACTB) (**Table S3**)  Primary antibodies tested in the present study.(DOCX)  Click here for additional data file
Genes (9): ABCA1, CYP11A1, CYP27A1, CYP46A1, HMGCR, LDLR, SCAP, SREBF1, SREBF2
